Paper: PMC3777922
Gene lists read by software from the paper's tables and supplementary files (Rummagene). Names were converted to human gene symbols, whatever the organism studied; row order is not kept.

Column: pcbi.1003235.s001.xlsx-DL1-Unnamed_1
Caption: to Entrez IDs (NCBI, http://www.ncbi.nlm.nih.gov/); human orthologs for Drosophila genes were extracted from www.ensembl.org. **Table S1**  Implicated genes identified from the 4 studies used in the meta-analysis. Genes identified from the 4 RNAi studies are listed in this table. The whole list contains genes identified from primary screen for secondary confirmation with the confirmed genes on top and the un-confirmed genes below in shade.(XLSX)  Click here for additional data file
Genes (225): ALDH6A1, AMMECR1, AMMECR1L, ARCN1, ARID4A, ARID4B, ARID5A, ARID5B, ARV1, ATP5F1B, ATP5F1C, ATP6V0C, ATP6V0D1, ATP6V0D2, AUH, BARHL2, BICC1, C9orf85, CCDC149, CCT6A, CCT6B, CDK1, CERCAM, CHEK1, CKB, CKM, CKMT1A, CKMT1B, CKMT2, CNOT3, COLGALT1, COLGALT2, COPG1, COPG2, COX6A1, COX6A2, CUBN, CYP4V2, DCP2, DDAH1, DDAH2, DHRS11, DPH6, ECH1, ECHDC2, EIF1AX, EIF1AY, EIF2AK4, EIF3B, EIF3C, EIF3CL, EIF3D, EIF3E, EIF3F, EIF3G, EIF3H, EIF3I, EIF4A1, EIF4A2, EIF5, ERAS, FAU, FZR1, GLUL, H3-7, H3C14, H3C15, HAND1, HAND2, HMGCR, HNRNPC, HNRNPCL1, HRAS, HSPA1A, HSPA1B, HSPA1L, HSPA2, HSPA5, HSPA6, HSPA8, IFT38, IL16, KRAS, KRTCAP2, KTN1, LIN9, LNX1, LNX2, MAN2A1, MAN2A2, MARK1, MARK2, MARK3, MARK4, MAT1A, MAT2A, MPDZ, MRPL12, MRPL22, MUC21, NRAS, NUP153, NUP205, NUP43, NUP62, NUP62CL, NUP98, NXF1, NXF2, NXF2B, NXF3, NXT1, NXT2, OSBPL1A, OSBPL2, P4HA1, P4HA2, P4HA3, PATJ, PCID2, PDXP, PDZD2, PEPD, PGD, PGP, PHACTR1, PHACTR2, PHACTR3, PHACTR4, PLPP1, PLPP2, PLPP3, PLXNA1, PLXNA2, PLXNA3, PLXNA4, PLXNC1, PLXND1, PNN, POU2F1, POU2F2, POU2F3, PRSS54, PRSS55, PSMB1, PSMB3, PSMB4, PSMB6, PSMB9, PSMC1, PSMC3, PSMD11, PSMD12, PSMD6, RAB10, RAB1A, RAB1B, RAB5A, RAB5B, RAB5C, RALY, RALYL, RET, RFX5, RFX7, RNMT, RNPS1, RPL13, RPL15, RPL23A, RPL28, RPL37, RPL5, RPLP2, RPS10, RPS11, RPS13, RPS14, RPS15A, RPS16, RPS17, RPS18, RPS2, RPS20, RPS3, RPS3A, RPS4X, RPS4Y1, RPS4Y2, RPS5, RPS6, RPS7, RPS8, RPS9, RPSA, RPSA2, RPTOR, RRBP1, RSPH4A, RSPH6A, SCD, SCD5, SCFD1, SEC61A1, SEC61A2, SLC52A1, SLC52A2, SLC52A3, SLC5A12, SLC5A5, SLC5A6, SLC5A8, STRAP, STUB1, TAF12, TCAIM, TDG, TIMM17A, TIMM17B, UQCRC2, UXT, VAC14, VCP, WAC, YKT6

Column: pcbi.1003235.s001.xlsx-U2OS-Supplemental_table_1_Implicated_gene_lists_from_the_four_RNAi_studies_of_host_genes_involved_in_influenza_virus_replication
Genes (246): ABCD1, ADAT1, AHCY, AKAP11, ALG10, AMOTL1, ANGPTL3, ANTKMT, APBA3, AQR, ARCN1, ASAH1, ATF1, ATG13, ATP1A3, ATP5ME, ATP5PB, ATP6AP1, ATP6V0B, ATP6V0E2, ATP6V1G1, B3GALT2, B4GALT2, BACE1, BUB1B, BUB3, C22orf15, C2orf69, C6orf62, CACNB4, CACTIN, CADM2, CALCOCO2, CARD16, CBX2, CCDC74A, CCDC74B, CCDC78, CDK5RAP2, CEACAM7, CFAP47, CFAP74, CHMP2B, CLK3, CLN5, CNOT10, CNTN5, COPA, COPB1, COPB2, COPG1, COPS6, COPZ1, CPLX1, CPN2, CRADD, CRNKL1, CWC22, CYB5R4, DCLRE1A, DCLRE1B, DDIAS, DHX8, DMD, DSC3, DYNC1I1, DYNLT2B, EFTUD2, EIF2S1, EIF4A2, EPRS1, ERCC4, ERLIN2, ESAM, ETHE1, EVC2, FAM13B, FBXO22, FCGR2A, FHOD3, FLNC, FN3KRP, FOXE1, FREM2, FRMD8, FUS, FZD8, GCAT, GDPD5, GFUS, GINS2, GJA3, GPKOW, GSK3A, H1-6, HNRNPU, HPSE, HRK, IFIT5, IFT46, INMT, IQSEC1, ITGA11, KRTCAP2, LFNG, LRP1B, LRPAP1, LSM2, LY6G6C, LYSET, LZTR1, MBNL3, MCF2L, MFAP1, MLKL, MOCS3, MPG, MPZL1, MRNIP, MT-ATP8, MTFR1, MYBL2, MYO1E, MYOCD, NAGA, NDE1, NDUFB1, NDUFB11, NDUFB8, NDUFB9, NFXL1, NOS3, NOSTRIN, NT5C, NUP107, NUP58, NUP88, NUP98, NUTF2, NXF1, OLFM1, ONECUT2, PAGE5, PCDHGA1, PCGF6, PCSK5, PDLIM3, PGD, PHYHIP, PIEZO1, PIGH, PIGT, PIP, PIP4K2B, PLCH2, PLP1, PPAN, PPARA, PRCC, PRORP, PRPF31, PRPF8, PRRT1, PRSS8, PTBP1, PTPRA, PTS, PVALB, RAB10, RAB29, RAB30, RAB5A, RAVER1, RBM14, RBM34, RNH1, RPL13A, RPS16, RPS4X, RPS6KL1, RTRAF, RUNX1, SAMD8, SAMM50, SART1, SCYL3, SDE2, SELENOI, SF3B1, SF3B2, SF3B3, SFXN2, SH2D1A, SIGLEC9, SLC17A3, SLC1A3, SLC2A2, SLC35A1, SLC36A2, SLC41A3, SLU7, SNRPB, SNRPD2, SNRPD3, SNU13, SPAG17, SPCS2, SRP54, ST8SIA1, STAC3, STARD5, STK11IP, SULT1C4, TBC1D23, TBL1XR1, TCAP, TGS1, THRSP, TMEM167B, TMEM187, TMEM62, TPRX1, TPSAB1, TRIM17, TRIM28, TUFT1, UBE2A, UBE2E1, UBL5, USP6, VPS54, WDR18, XIAP, YTHDC1, ZNF132, ZNF154, ZNF16, ZNF224, ZNF350, ZNF432, ZNF473, ZNF492, ZNF552, ZNF567, ZNF653, ZNF737

Column: pcbi.1003235.s001.xlsx-A549_DE-Supplemental_table_1_Implicated_gene_lists_from_the_four_RNAi_studies_of_host_genes_involved_in_influenza_virus_replication
Genes (268): ABCB10, ABCC6, ACACA, ACVR1C, ADAP1, AGAP4, AHCYL1, AIG1, AKTIP, AMN, ANKK1, AP2M1, APBB1IP, ARCN1, ARTN, ASPA, ATCAY, ATP1A2, ATP2C1, ATP5MK, ATP6AP1, ATP6AP2, ATP6V0C, ATP6V0D1, ATP6V1A, ATP6V1B2, AXIN1, B2M, B3GNT7, BACH2, BAIAP2, BAIAP3, BARHL2, BRPF1, CA13, CCNB3, CD47, CD48, CD58, CD81, CDKN1B, CEL, CERS4, CHRM1, CHST5, CHUK, CKS1B, CLIC4, CLK1, CLSTN3, CNGB1, CNNM1, CNRIP1, COPA, COPB1, COPB2, COPE, COPG1, CRAMP1, CRYAA, CTNNB1, CXCR6, CYP17A1, CYP2U1, DAP3, DBT, DCLK2, DERL3, DHRS2, DLG2, DMAP1, DTX3, E2F1, EEF1A1, EIF3A, EIF3C, EIF3F, EIF3G, EIF4A3, ENGASE, EPHB6, FAM135A, FAU, FBXW10, FBXW2, FCHO2, FERMT3, FGF19, FHOD1, FKBP8, FKBP9, GCLC, GDF10, GGTLC2, GNRH2, GPR146, GRIN2C, GSTM4, GTF2H3, H2BC15, HARBI1, HEG1, HERC4, HPGD, HSF4, HSPD1, IFNA7, IFNAR2, IFNGR2, IGSF1, IK, IL17RA, IL1A, IRF2, ISG15, ITLN1, JUN, KANSL1, KATNB1, KCNIP3, KCNJ12, KCNK17, KIF11, KNG1, KPNB1, LARGE1, LARP1, LGALS2, LHX3, LINGO1, LONP1, LRP11, LRP1B, LY6G6C, MAN2B1, MAP2K3, MAP3K7CL, MATN3, MDM2, MED14, MED6, MLYCD, MSRA, MST1R, MYC, MYOD1, MYT1L, NAA10, NAE1, NAIP, NCK2, NEK8, NEK9, NHERF1, NPAS1, NTHL1, NUDT4, NUP205, NUP98, NXF1, NXF3, OPN1SW, P2RY12, PAICS, PAOX, PAQR8, PASD1, PCDH18, PDGFRL, PEPD, PHF2, PIK3C2G, PIK3CB, PIK3R5, PIN1, PLAU, PLD2, PLK3, PLPPR4, POLR2H, POLR2L, PPP1R14D, PRPF8, PRPS1, PRSS27, PSAP, PSENEN, PSMA1, PSMC6, PSMD14, PSMD2, PTPRN, RAB6B, RACGAP1, RANBP9, RBM3, RBM42, RETN, RFFL, RNF150, RPL35, RPS10, RPS14, RPS16, RPS24, RPS27A, RPS3, RPS5, RUNX1, SAFB, SCNN1D, SELPLG, SERPINA1, SERPINB2, SF3A1, SF3B1, SF3B6, SFTPB, SIGLEC5, SIGMAR1, SLC12A4, SLC22A6, SMU1, SNRNP70, SNRPF, SNW1, SNX6, SNX9, SON, SRRM2, SSTR5, STAB1, STXBP4, SULF2, SUPT6H, TAMM41, TBL3, TBX21, TCF3, TFE3, TIMM44, TK2, TMEM254, TNC, TNFRSF18, TNK2, TPGS1, TRAM1, TRAP1, TRERF1, TRIB2, TRIM14, TRIM21, TRIM60, TRMT61A, TSPOAP1, TSSK6, TXNL4A, UBAC2, USP42, VNN2, WDR83, WNT9A, XAB2, XPNPEP1, XPO1, ZBTB2, ZNF512

Column: pcbi.1003235.s001.xlsx-A549_US-Supplemental_table_1_Implicated_gene_lists_from_the_four_RNAi_studies_of_host_genes_involved_in_influenza_virus_replication
Genes (285): ACTC1, ACVR2A, ADAMTS2, ADAMTSL4, ADRA1B, AFF2, AGTRAP, AIG1, AKAP13, AKT1, ALPK2, ANAPC2, ANKRD7, ANPEP, APC2, APOA1, APP, AQP4, ARAF, ARCN1, ATP6AP1, ATP6AP2, ATP6V0B, ATP6V0C, ATP6V0D1, ATP6V1A, ATP6V1B2, BCL3, BMPR1B, BRWD3, C1orf159, C2orf42, CACNG4, CAD, CAMK2B, CANT1, CAPN6, CBLL1, CCL13, CD81, CDC42BPA, CDC42BPB, CDK10, CDK20, CDK4, CDKL5, CFLAR, CHAF1A, CIT, CLK1, CLOCK, COL2A1, COPA, COPB2, COPG1, COQ8A, CREB1, CRHR1, CSE1L, CSMD3, CSNK1G2, CTSG, CTSW, DAPK2, DAPK3, DCLK1, DCLK2, DHCR7, DIO1, DLG5, DORIP1, DSP, DTX2, DUSP29, DUSP3, DYNC2I2, DYRK1B, EIF2AK2, ENG, ENTPD8, EPHA7, EPHB2, EPHB4, EPS8L3, ERN2, F13A1, FAM135A, FBXO44, FGFR1, FGFR2, FGFR4, FKBP8, FLT3, FLT4, FNTB, FOLH1, FOXQ1, FPR1, FRK, FSCN1, G6PC3, G6PD, GABBR1, GAK, GCNA, GJA8, GOPC, GPR62, GRK3, GRK5, GRK6, GSK3B, GSR, H3-4, HAND2, HAPSTR1, HECTD1, HIPK1, HIPK2, HIPK3, HRAS, HSP90AA1, HTR2A, HUNK, IGSF1, IKBKE, IL17RA, IL36G, IL5RA, IL9R, IRAK3, ITGA2B, ITGA3, JAK2, JUN, KCNJ11, KCNJ3, KCNK12, KCNMA1, KHSRP, KLK9, KPNB1, KSR2, LIMK1, LIMS3, LMTK1, LOC441239, LRRK1, LTK, MAP1LC3C, MAP2K2, MAP2K3, MAP2K5, MAP3K11, MAP3K12, MAP4K4, MAPK1, MARK2, MDM2, MIB1, MID1IP1, MINK1, MTOR, NADK, NAGK, NAGPA, NEK6, NFAT5, NLGN4X, NPY1R, NRBP1, NTRK1, NTRK2, NTSR1, NUDCD3, NUP153, NUP214, OR10H4, OR4M1, OR51T1, OSBPL6, OSER1, OSMR, OXSR1, PAK2, PAK3, PALM2AKAP2, PANK4, PBK, PCCB, PCSK7, PDK3, PHF2, PIK3R4, PIP5K1C, PKD1, PLK3, PLK4, POLA1, POLR1G, POMK, PPIF, PPP1R12C, PPP1R14D, PRKACA, PRKAG2, PRKCD, PRKCI, PRPH2, PRSS35, PSENEN, PSMD1, PTMA, PTPMT1, PTPRM, PTPRN, PTS, RAB11B, RAB17, RABEP1, RACGAP1, RAD54L, RBCK1, RBM5, RING1, ROCK1, ROGDI, ROR2, RPS10, RPS20, RPS6KA2, SAE1, SCN3A, SCN8A, SCNN1G, SF3A1, SGCA, SGK1, SIAH2, SIGMAR1, SLC48A1, SLC6A19, SMARCD3, SMG1, SNRNP70, SNRPA1, SNU13, ST6GALNAC6, STK31, STK39, STX10, STX5, SUMO1, SUMO2, SUMO4, SYCE2, SYNGAP1, TAOK1, TASL, TBC1D1, TBK1, TEAD3, TNK2, TNPO3, TOP1MT, TPT1, TRDMT1, TRIM28, TRPV2, TSPOAP1, TUBB, TUBB3, TXK, TXNDC11, UBQLN4, UBR4, UBXN10, UNCX, USE1, VCF2, VEGFB, VPS16, WDR18, ZNF436, ZNF862
